Gene lists read by software from the paper's tables and supplementary files (Rummagene). Names were converted to human gene symbols, whatever the organism studied; row order is not kept.

Genes (9): SOX2, POU5F1, GDF3, TERT, DPPA2, FGF4, KLF4, DPPA4, NANOG
Column: EMMM-8-1197-s003.docx-0-Gene
Caption: and expression levels were normalized with respect to β‐actin expression (primers used are in **Table EV2**)  Table EV2  Click here for additional data file

Paper: PMC5048368
